Paper: PMC3589429
Gene lists read by software from the paper's tables and supplementary files (Rummagene). Names were converted to human gene symbols, whatever the organism studied; row order is not kept.

Column: pone.0058465.pdf-0-Unnamed_0
Genes (5): CD14, CD40, CD80, CD83, CD86
